Source: Rummagene, which extracts columns of genes from supplementary tables. Genes are given as human symbols even where the study used another organism, and not in the table's order.

Genes (6): ASIC2 ASIC3 P2RX3 P2RX4 P2RX7 P2RY1
Column: IJO-71-1215.pdf-6-ASIC1a

Paper: PMC10276728
